Paper: PMC5545118
Gene lists read by software from the paper's tables and supplementary files (Rummagene). Names were converted to human gene symbols, whatever the organism studied; row order is not kept.

Column: v1.xml-Table_1-mRNA_A_U
Genes (5): CCL2 FOXO1 FOXO3 SOCS3 TRIM63
